Gene lists read by software from the paper's tables and supplementary files (Rummagene). Names were converted to human gene symbols, whatever the organism studied; row order is not kept.

Genes (12): TAOK1, CSK, TNIK, RIPK1, IRAK4, FECH, LYN, RIPK2, CHEK2, CDK5, BRAF, MAPK14
Column: ac2c03506_si_004.xlsx-Combined_score-Gene
Caption: ac2c03506_si_004.xlsx

Paper: PMC9670035
